Gene lists read by software from the paper's tables and supplementary files (Rummagene). Names were converted to human gene symbols, whatever the organism studied; row order is not kept.

Genes (46): CABIN1, CD109, CDKN2A, CHST2, CNNM1, CYP1B1, DKK1, DYNC1I1, ESR1, ETV7, FA2H, FGF5, GRIK1, HIC1, KCNA6, LHX6, MAGI2, MAP4K1, MLH1, MYOD1, NEFL, NOX4, OPRM1, OSMR, PAX3, PCDH17, PCDHAC2, PCDHGC3, PITPNB, PTGIS, PURB, RXRG, SFRP2, SH3GL3, SLIT2, SPOCK3, ST8SIA4, STK32B, TACR3, TF, TMEFF2, TRPA1, TRPC4, ZNF134, ZNF304, ZSCAN18
Column: pone.0029686.s004.xls-Sheet1-Colon
Caption: DM genes in our colon cancer data, among which 34 were also hypermethylated (Supplementary **Table S4**)  Methylation and expression changes of genes in the MethyCancer database.(XLS)  Click here for additional data file

Paper: PMC3250460
